Source: Rummagene, which extracts columns of genes from supplementary tables. Genes are given as human symbols even where the study used another organism, and not in the table's order.

Genes (661): AARS1, ABCD2, ACKR3, ACTL10, ACTL6A, ADAM19, ADH5, AGFG2, AHRR, AIMP2, AK4, AKR1C3, ALOX5, ANAPC10, ANKRD46, ANLN, ANXA2, APOBEC3H, APOLD1, ARHGAP11B, ARL6IP1, ASF1B, ASPM, ATP1B1, ATP6V1C1, AURKB, B3GALT2, B3GALT4, BAG2, BBS10, BBS12, BCAT1, BCDIN3D, BCL2, BDH1, BHLHE40, BIRC5, BLM, BLZF1, BORA, BRCA1, BRIX1, BTLA, BUB1, BUB1B, BYSL, C12orf60, C1GALT1C1, C3orf18, C9orf40, CA6, CALHM2, CALM2, CAPG, CAPN12, CARD6, CASP3, CBR3, CBS, CCDC51, CCL5, CCNA2, CCNB1, CCNB2, CCNE2, CCR2, CCR5, CD70, CDC20, CDC25C, CDCA2, CDCA3, CDCA5, CDCA8, CDK1, CDK2AP2, CDK4, CDKN2A, CDKN2C, CDKN3, CEACAM1, CENPA, CENPE, CENPF, CENPK, CENPM, CENPN, CENPO, CENPW, CEP55, CETN3, CGAS, CHAC1, CHAC2, CHCHD1, CHRNA9, CIRBP, CISH, CIT, CKAP2L, CKAP5, CKS1B, CLDND1, CLN5, CMPK2, COA3, COMMD5, COPB2, COPS4, COX16, COX17, CPOX, CPT1A, CRYBG2, CSTF1, CSTF2, CTR9, CTSH, CXCR3, CXCR6, CYP1A1, DARS2, DCAF13, DCAF7, DCK, DCLRE1A, DCPH1, DCTPP1, DDB2, DDX1, DENND10, DEPDC1, DEPDC1B, DIAPH3, DIPK1A, DLGAP5, DNAI2, DOLK, DPP4, DSCC1, DTL, DYNLL1, E2F1, E2F2, E2F7, E2F8, EBPL, EED, EEF1E1, EGFL6, EGLN3, ELMOD2, EMC2, EMG1, ERGIC2, ESCO2, ESPL1, EXO1, EXOSC3, EYA3, FADD, FAHD1, FAM110A, FAM111B, FAM13A, FANCI, FAS, FASTKD3, FBXO30, FBXO43, FBXO5, FBXO8, FDXR, FEN1, FICD, FOXM1, FOXP3, FREM3, FSAF1, GART, GBP1, GBP5, GEMIN6, GGH, GIMAP4, GIMAP5, GIMAP7, GINS1, GINS2, GJC1, GLRX2, GMFB, GMNN, GMPPB, GNG10, GNPDA2, GPAM, GPN3, GPR171, GPR19, GPSM2, GRPEL2, GRWD1, GSKIP, GTF2E1, GTF2H5, GTSE1, H4C13, H4C3, HAPLN3, HARS2, HAT1, HAVCR2, HCFC2, HDGFL3, HEG1, HIC1, HJURP, HMGB2, HMGB3, HMGCR, HMMR, HOMEZ, HPDL, HPS6, HSBP1, HSPA1A, HSPA1B, HTATSF1, HYLS1, ID1, IDH1, IFT38, IGFBP2, IGSF9B, IKBIP, IKZF4, IL15RA, IL2RA, IL32, IMP3, IMPA1, INPP4B, INSIG2, ITGB7, JAK2, JAKMIP1, KANK2, KAT2B, KATNA1, KBTBD6, KEAP1, KIF11, KIF14, KIF15, KIF18A, KIF20A, KIF20B, KIF23, KIF2C, KIF4A, KIFBP, KIFC1, KIT, KLHDC9, KLHL9, KNL1, KNOP1, KNSTRN, KRCC1, LACTB2, LAG3, LCMT2, LFNG, LGALS1, LGALS3, LIF, LIN9, LPAR5, LRFN2, LRR1, LRRC32, LRRC34, LRRN3, LTA, LTB, LZTS1, MACIR, MAD2L1, MAD2L1BP, MAGOHB, MAK16, MAL, MANEA, MAP1A, MAP3K20, MAT2A, MB21D2, MBLAC2, MCOLN2, MCOLN3, MDFIC, MDH1, MDM2, MED20, MED8, MELK, MESD, METTL13, METTL18, MFAP1, MFAP3, MGAT2, MGAT3, MGME1, MGST2, MIX23, MKI67, MMACHC, MMP25, MND1, MOB3C, MORC2, MPHOSPH10, MPST, MRFAP1L1, MRPL13, MRPL15, MRPL17, MRPL27, MRPL39, MRPL42, MRPL46, MRPL51, MRPS14, MRPS17, MRPS18A, MRPS18C, MRPS23, MRPS28, MRTO4, MSANTD4, MT1E, MT1F, MT1M, MTERF1, MTHFD2, MTNAP1, MYCBP, NAA38, NABP1, NAPEPLD, NAT1, NCAPG2, NCF4, NCR3, NDN, NDUFB3, NDUFC2, NECAB3, NECTIN3, NEK2, NEURL1B, NFE2L3, NIBAN1, NIBAN2, NIF3L1, NIFK, NIPSNAP3A, NIT2, NOC3L, NOP16, NRM, NRN1, NUDCD1, NUDT6, NUF2, NUP35, NUP37, NUSAP1, OBI1, OIP5, ORMDL2, OSM, OSTCP2, PAFAH1B1, PARPBP, PBK, PCLAF, PCNA, PCTP, PDCD10, PDGFRB, PHF19, PHF23, PHGDH, PHLDA3, PI4K2B, PIGV, PIM1, PIMREG, PLD6, PLK1, PLK4, PLP2, PLXNB2, PNP, POGLUT2, POLE2, POLH, POLQ, POLR1B, POLR1C, POLR1G, POLR3K, POP1, POP4, PPA2, PPIL1, PPP1R8, PRDX1, PRDX3, PRDX4, PRMT6, PSAT1, PSMA3, PSMA4, PSMA5, PSRC1, PTGER3, PTPRO, PTRH2, PTTG1, PTTG2, PVRIG, RAB10, RAB11FIP1, RACGAP1, RAD51, RAD51AP1, RAD51C, RAD54L, RALA, RALB, RAMP1, RARG, RARS1, RBBP8, RBM12B, RBX1, REEP5, RFESD, RGS16, RHNO1, RHOU, RIOK2, RMI1, RNF14, RNF144A, RNF157, RNF25, RNF34, RPS27L, RPS6KA5, RPUSD2, RRAS2, RRM2, RRP15, RSAD2, RTKN2, RTP4, RUMY1, RUMY4, S100A11, S100A4, SAC3D1, SACS, SAMD9L, SAMSN1, SAPCD2, SAR1B, SARNP, SDHAF1, SDHD, SDR42E1, SEL1L3, SF3B3, SGO1, SGO2, SH3BP5, SH3BP5L, SHCBP1, SIT1, SKA1, SKA2, SKA3, SLAMF1, SLC16A3, SLC1A5, SLC25A24, SLC26A2, SLC35C1, SLC35F3, SLC39A8, SLC4A4, SLC71A2, SLC7A1, SLCO4A1, SLIRP, SMC2, SMG8, SMPD3, SNAI3, SNAPIN, SNRPG, SOCS2, SOS1, SPAG5, SPC24, SPC25, SPIN4, SPTLC2, SQLE, SRPX, STAMBPL1, STX3, SUCLA2, SYNE2, SYNE3, TARS1, TBL2, TEFM, TEX30, THAP6, THOC3, TIMM8B, TIPE2, TIPIN, TLCD3A, TLR1, TM6SF1, TMA16, TMCO1, TMEM14A, TMEM177, TMEM186, TMEM200A, TMEM217, TMEM35B, TMEM60, TNFRSF10B, TNFRSF18, TNFSF10, TNFSF12, TNFSF14, TOP2A, TP53RK, TPX2, TRAIP, TRAT1, TREML2, TRIB3, TRIM13, TRIM22, TRIM32, TRIM47, TRIM59, TRIP13, TRMO, TRMT5, TROAP, TSEN2, TSPAN18, TTK, TUBA1C, TVP23B, TXN, TXNDC9, TYMS, TYW2, UBE2C, UBE2T, UHRF1, UMPS, UQCC6, UTP11, UTP14C, UTP3, UTP6, VKORC1L1, VPS25, VTA1, WDCP, WDHD1, WDR12, WDR3, WEE1, WSB2, XPO5, YAE1, ZBTB3, ZBTB6, ZDHHC23, ZFP30, ZFP82, ZFYVE21, ZG16B, ZKSCAN2, ZMPSTE24, ZNF146, ZNF17, ZNF180, ZNF189, ZNF200, ZNF226, ZNF227, ZNF250, ZNF260, ZNF268, ZNF283, ZNF320, ZNF322, ZNF350, ZNF397, ZNF416, ZNF420, ZNF436, ZNF441, ZNF449, ZNF468, ZNF502, ZNF541, ZNF555, ZNF561, ZNF564, ZNF57, ZNF572, ZNF576, ZNF593, ZNF613, ZNF614, ZNF615, ZNF616, ZNF649, ZNF658, ZNF696, ZNF701, ZNF75A, ZNF75D, ZNF765, ZNF79, ZNF790, ZNF813, ZNF816, ZNF823, ZNF845, ZNF850, ZNF880, ZSCAN32, ZSWIM3, ZWINT
Column: mmc2.xls-supp_S3-Table_S3_Genes_showing_statistically_significant_difference_in_the_levels_of_expression_between_TN_and_TNrev_Related_to_Figure_6
Caption: immune regulators such as FOS, JUN, KIT, and IL2RA (Figures 6C and 6F and **Table S3**)  Table S3. Genes Showing Statistically Significant Difference in the Levels of Expression between TN and TNrev, Related to Figure 6

Genes (640): AASDHPPT, ABHD6, ABRAXAS2, ACAD9, ACAT1, ACTR3, ACTR8, ADPRS, AGPAT5, AHNAK, AHR, AIRIM, ALAS1, ALG1, ALG14, ALG1L2, ALG2, ALKBH1, ALKBH4, ALS2, ANK3, ANKRD13C, ANKRD27, ANXA5, AP5M1, APOBEC3C, APOBEC3F, APTX, AQP3, ARF6, ARFIP1, ARHGAP11A, ARK2N, ARL14EP, ARL6IP5, ARLN, ARSK, ASF1A, ASH2L, ASL, ATP5PB, ATP6V0E1, ATP6V1D, ATXN1, B2M, B9D2, BACH2, BAX, BCAT2, BET1, BLOC1S2, BLOC1S3, BLOC1S5, BOLA1, BPNT1, BRIP1, BTBD10, BUD13, C17orf100, C17orf75, C19orf12, C5orf15, C8orf76, CANT1, CAPZA1, CARS1, CASP8AP2, CBX2, CCDC150, CCDC28B, CCDC71, CCDC77, CCDC82, CCDC85C, CCRL2, CD226, CD2BP2, CD52, CD80, CD99L2, CDC123, CDC23, CDCA7, CENPL, CENPQ, CEP128, CEP15, CEP57L1, CEP76, CERT1, CHTOP, CIBAR1, CISD1, CLCC1, CLCN3, CLIC5, CLTA, CNPY4, COA4, COA7, COL9A2, COMMD10, COMMD4, COMMD8, COPG1, COQ3, COQ5, CRISPLD1, CRYZ, CSTB, CWC25, DAPP1, DBI, DBR1, DCLRE1C, DEGS1, DEK, DESI2, DHFR, DHFR2, DIDO1, DKC1, DNAJC17, DNMT3B, DOHH, DOK1, DPH3, DPM1, DPYSL2, DRAXIN, E2F6, EARS2, EBNA1BP2, ECE2, ECT2, EDARADD, EFCAB11, EIF4E, EIF4G1, EIF5B, EMILIN2, ENO1, ENPP4, EPC2, EPM2AIP1, ERCC6, ERH, ERLEC1, ERP44, ESCO1, ESRRA, EXO5, EXOSC4, FAM174A, FAM185A, FAM216A, FASTKD2, FBXL18, FBXO22, FGFR1, FKBP7, FOXN2, FUCA1, FUNDC1, FUS, GAPDH, GBP4, GCAT, GCNT1, GCSH, GEMIN7, GEN1, GET1, GIMAP6, GIN1, GINS3, GJB6, GJC2, GLB1, GLUL, GNL3, GNPTAB, GOLGA4, GON7, GOSR1, GPANK1, GPATCH3, GPATCH4, GPKOW, GPN1, GPR180, GPR55, GRAP2, GRK3, H2AZ1, HASPIN, HAUS1, HAUS2, HDAC10, HEATR1, HEATR5A, HEATR6, HENMT1, HIGD1A, HINFP, HIRIP3, HMBOX1, HNRNPLL, HPS5, HSPE1, HYCC1, ICAM2, ID1, IER3IP1, IFNL1, IFT25, IGSF11, IKBKE, IL10RA, IL27RA, IL9R, IMMP1L, INCENP, INIP, IRF4, IRF9, ISCA2, ITGAL, ITGB3BP, JKAMP, JPT1, KBTBD3, KBTBD7, KCMF1, KCNK6, KCTD5, KDM4A, KGD4, KIF22, KIF24, KIN, KLHDC7B, KLHL5, KRI1, LAMP2, LAMTOR3, LARP4, LDAH, LDHB, LEO1, LIN54, LINGO3, LNPEP, LNX2, LPAR6, LRFN4, LRIF1, LRRC2, LSM1, LSM6, LST1, LYPLAL1, LYRM2, MAP2K4, MAPKAPK3, MCMBP, MCPH1, MCRS1, MED11, MED18, MED21, MED7, MED9, MEOX1, METTL1, METTL14, METTL6, MICOS10-NBL1, MID1IP1, MIEF2, MINPP1, MIS12, MIS18A, MLEC, MLPH, MLYCD, MMS22L, MOB3A, MOB4, MOSPD2, MPV17L, MR1, MRM2, MRPL16, MRPL18, MRPL20, MRPL3, MRPL35, MRPL47, MRPL50, MRPS10, MRPS12, MRPS21, MRPS22, MRPS33, MSMO1, MTAP, MTIF3, MTO1, MTRES1, MUC1, MUS81, MXD3, MYL12A, MYL12B, MYO5C, NAGK, NANOS1, NARS1, NBN, NCAPG, NDUFA13, NDUFAB1, NDUFB7, NDUFS3, NECAP2, NFS1, NFYB, NLN, NME7, NOL11, NOP56, NPLOC4, NPRL2, NPTX1, NR2C2AP, NRDE2, NUBP1, NUCKS1, NUDT21, NUP107, NUP133, OPTN, ORAI2, OSTC, OXSM, P2RX4, PA2G4, PAICS, PAK1IP1, PALB2, PANK2, PARP9, PCK2, PDCD6, PDE6G, PDHB, PDIK1L, PDP2, PDZD11, PECR, PET100, PEX11B, PEX3, PFDN6, PGAM1, PGM3, PHAX, PHF5A, PIGF, PIN4, PLEKHO1, PLPP6, PLRG1, PNMA1, POC5, POGLUT1, POLD3, POLR2B, POLR3B, POP7, PPAT, PPP1R10, PPP1R3B, PRDM8, PREB, PRKX, PRRT3, PSEN1, PSMA2, PSMB5, PSMB9, PSMC6, PSMD10, PSME2, PSMG1, PTCD1, PTGDR2, PWP1, PXMP4, PYCR1, PYCR2, PYM1, RAD18, RBM12, RBM4B, RDM1, RDX, REG4, RESF1, RFK, RFT1, RGS9BP, RIBC2, RIGI, RIOX1, RIOX2, RIPK3, RLIG1, RLN1, RMI2, RNF145, RNF146, RNF149, RNF181, RNF185, RNF6, RPA3, RPF2, RPL26L1, RPP25L, RRM2B, RRP1, RRP8, RRS1, RTL8A, RTN4R, RUFY2, RUNDC1, S100A6, S1PR4, SACM1L, SAP30, SCO1, SCRN3, SDF2, SDHAF2, SDHAF4, SDHC, SEC61B, SEL1L, SELENOT, SELPLG, SENP1, SEPHS2, SETX, SFT2D3, SH3BGRL3, SHLD1, SHLD2, SLC1A4, SLC25A17, SLC27A2, SLC39A14, SLC4A11, SLC61A1, SLCO3A1, SMARCAD1, SMARCD2, SMC3, SMIM13, SMIM24, SMIM7, SNAPC5, SNRPD1, SNX11, SORT1, SP3, SPDL1, SPRYD3, SPSB2, SPTSSA, SRFBP1, SRRD, SS18L2, ST6GAL1, ST8SIA4, STIP1, STT3A, STXBP1, SUV39H1, TACO1, TAF1A, TAF9, TAF9B, TAFA1, TANK, TAP1, TATDN3, TBK1, TCTN3, TDP2, TDRKH, TERF1, TFIP11, TFRC, TGFBR1, TGS1, THAP1, THAP7, THNSL1, TICRR, TIGD2, TIMM21, TIMM8A, TLCD4-RWDD3, TLNRD1, TLR9, TM2D1, TM2D2, TMBIM4, TMEM126B, TMEM128, TMEM165, TMEM168, TMEM184C, TMEM185B, TMEM208, TMEM223, TMEM237, TMEM39A, TMEM50B, TMEM68, TMSB4X, TMTC3, TNFAIP8, TNS4, TOMM5, TPI1, TRAPPC1, TRIM21, TRIM27, TRMT13, TRMT6, TRUB1, TRUB2, TSEN15, TSFM, TSPAN32, TTC9C, TTF2, TTPAL, TUBD1, TXNDC15, TXNDC5, TYW3, UBA3, UBL4A, UBL5, UFSP1, UPP1, UQCRQ, USP1, UTP25, VAPB, VAX2, VCPIP1, VKORC1, VPS18, VPS35, WARS1, WASHC3, WBP4, WDR33, WDR36, WDR53, WDR54, WDR75, WDR89, YIPF4, YIPF5, YWHAH, ZBED8L, ZBTB41, ZBTB42, ZBTB45, ZC3HC1, ZCCHC10, ZDHHC12, ZKSCAN4, ZMYM1, ZNF107, ZNF132, ZNF181, ZNF20, ZNF202, ZNF230, ZNF232, ZNF235, ZNF253, ZNF254, ZNF33A, ZNF347, ZNF35, ZNF37A, ZNF45, ZNF462, ZNF470, ZNF480, ZNF484, ZNF485, ZNF501, ZNF507, ZNF527, ZNF530, ZNF544, ZNF547, ZNF562, ZNF569, ZNF594, ZNF606, ZNF627, ZNF629, ZNF653, ZNF654, ZNF672, ZNF691, ZNF700, ZNF709, ZNF730, ZNF761, ZNF773, ZNF780B, ZNF830, ZNF91, ZNG1E, ZNHIT2, ZSCAN21, ZSCAN9, ZWILCH
Column: mmc2.xls-supp_S3-Unnamed_2

Genes (562): AAK1, AAR2, ABCD3, ABI2, ABLIM1, ABTB2, ABTB3, ACAA2, ACOT13, ACSL1, ADAMTSL2, ADD2, ADGRE2, ADRA1A, AGAP3, AGO2, AGPAT4, AHSA1, AK5, AKIRIN1, ALG11, AMD1, AMY1C, ANAPC1, ANK1, ANKRD10, ANKRD55, ANPEP, AP1S1, APBB1, APEX2, API5, APP, AR, ARGLU1, ARHGAP32, ARHGAP5, ARL4A, ARMC8, ARMCX4, ARRDC4, ASB7, ASXL1, ATF7IP2, ATG2A, ATL1, ATP5MF, ATP6V0C, ATP6V1E2, AVPI1, AXIN2, B3GNT2, BBC3, BBX, BCL11B, BCL7A, BEX2, BIVM, BLTP3B, BOLA2B, BPNT2, BRCA2, BRCC3, BRD3OS, BRD4, C11orf24, C18orf21, C1QTNF6, CACHD1, CAMK1D, CAMSAP2, CASP2, CASP9, CASS4, CBLL1, CBX7, CCDC121, CCDC59, CCNH, CCNK, CCP110, CD33, CD6, CDA, CDH23, CDK12, CDK16, CEBPB, CENPI, CEP152, CFAP276, CHADL, CHD2, CHST15, CLEC11A, CLEC18B, CLEC4D, CLK3, CMTM7, CNPY2, COA1, COL5A1, COL9A3, COMMD3, CPQ, CPXM1, CREB5, CREG1, CRELD1, CSTF2T, CTDSP2, CTNNBIP1, CTSF, CUX1, CXorf38, CYB561D2, CYCS, CYTH3, DBNL, DDX3X, DEDD2, DEFA4, DENND3, DENND6A, DERL2, DHX32, DHX40, DIP2A, DIRAS1, DLL1, DMPK, DMRTC1, DNAH14, DNAJA4, DNTTIP1, DOCK2, DOCK9, DOT1L, DRICH1, DYNC1I2, EBLN2, EFHD1, EIF2B2, EPB41L3, EPHB6, EPHX2, EPHX3, ERBB2, EREG, ERF, ERO1A, ETF1, ETFDH, EXOC2, FABP5, FAM114A2, FAM32A, FANCF, FASTKD5, FBLN2, FBRSL1, FBXO11, FBXW4, FBXW9, FCGRT, FCRL1, FGGY, FHIP2A, FHIP2B, FKBP5, FOXN3, FOXP1, FTH1, FTHL17, FYN, G3BP1, GADD45B, GAR1, GARRE1, GCSAM, GDAP2, GGT7, GKAP1, GNG7, GNL1, GON4L, GP9, GPR34, GPR35, GREM1, GSK3B, GSPT1, GTPBP1, GYPB, H2BC21, HAMP, HBS1L, HBZ, HDAC5, HDAC7, HEMGN, HEXIM1, HIPK1, HLA-DOA, HSF2, HSPA8, HSPA9, HUS1B, HYKK, ICA1, ID1, IDUA, IER5, IGF1R, IL13, IL1RAP, IL6R, IMMT, ING1, INPP4A, INTS7, IPCEF1, IRF7, IRGQ, ITCH, ITGB3, IVD, JADE2, JAKMIP2, JAZF1, JMJD1C, JUP, KANSL1, KATNAL2, KBTBD4, KCNE3, KCNJ12, KCNJ14, KCNK7, KCNQ1, KCTD12, KDM6A, KLF16, KLF7, KNTC1, KRT1, KRT86, L2HGDH, LAMTOR5, LATS1, LCN15, LDB2, LDLR, LILRA5, LILRB4, LITAF, LMNTD2, LONRF3, LPAR2, LRP6, LTBP3, LXN, LYRM4, M6PR, MACO1, MAD2L2, MAFG, MAML3, MAP1LC3B, MARCKSL1, MARVELD1, MBNL2, MC1R, MCAT, MCEE, MCM3, MDC1, MDM4, MED30, MEF2B, MEGF10, MICA, MIER1, MIF, MLH3, MLXIP, MNT, MPIG6B, MRC2, MRPL32, MRPL55, MS4A6A, MSI2, MSL1, MSL2, MSL3, MT1B, MT2A, MTMR3, MVB12B, MXD4, MYCBPAP, MYH9, NAA16, NCOA1, NCOR2, NDUFAF3, NDUFB1, NECTIN2, NFKBIB, NHSL3, NOD2, NOG, NOXA1, NR1D2, NR3C1, NSD1, NUP85, OAS2, OGA, OPLAH, OSCAR, OTUD4, OTUD6B, OTUD7A, P2RX7, P2RY2, PABPC1L, PARD3, PCF11, PCMT1, PCP2, PDXDC1, PHC1, PHF21A, PHLDB3, PLAG1, PLB1, PLCB1, PLEKHF2, PMEPA1, PNPLA8, POGZ, PPCS, PPIAL4A, PPM1A, PPM1B, PPM1F, PPM1N, PPP3CC, PPP4R3A, PPWD1, PRH2, PRPS1, PSD, PSMD5, PSMD6, PSME3, PTGER4, PTPRK, PUM1, PUM3, R3HDM2, RAB15, RAB32, RAP2C, RAPGEF2, RASD1, RBM19, REC8, RECQL, RELT, RFX3, RIN1, RIPK1, RLF, RNF212, RNF38, ROBO3, RPA1, RPL17, RPL27A, RPS2, RPS23, RPS6, RTL6, RUNX2, RUNX3, SAMD3, SARAF, SCN8A, SCOC, SCPEP1, SEC14L1, SEC14L2, SEC23B, SETD2, SF3B5, SFN, SH3TC1, SH3YL1, SIAE, SIAH2, SKIC8, SLC11A1, SLC16A5, SLC22A23, SLC24A4, SLC25A25, SLC25A33, SLC25A34, SLC25A36, SLC30A9, SLC35A2, SLC35A5, SLC35E1, SLC41A1, SLC44A1, SLMAP, SMAP1, SMIM19, SMPD1, SNRK, SOD2, SORD, SPMIP8, SPOCK2, SPON1, SRGAP2, SRRM2, ST13, ST3GAL5, ST6GALNAC3, STAB1, STAC3, STAG2, STAG3, STAT4, STIL, STK35, STRBP, SUB1, SUSD2, SWAP70, SYNE4, SYNGR1, SYNRG, SYS1, SYTL2, TAF2, TAPT1, TBC1D1, TBXAS1, TCEAL4, TCF12, TCF7, TENM1, TENT5A, TERT, TGOLN2, THAP9, TIMP2, TLE3, TLK2, TLR2, TMEM167B, TMEM170B, TMEM203, TMEM258, TMEM8B, TMIE, TNFSF4, TNIK, TNK1, TNNC2, TNRC6B, TOP1MT, TOR1AIP2, TRABD2A, TRANK1, TRIM10, TRMT10A, TRMT44, TRNAU1AP, TRNT1, TSC22D1, TSG101, TSPAN6, TSPYL4, TTC16, TTN, TUBA3C, TUBG1, UBE2A, UBE2H, UBE2I, UBE2R2, UBE2W, UCN, UQCRB, URB2, UTRN, VASP, VDAC3, VPS37D, VSIG8, VTI1B, WASF1, WBP11, WDR77, WNT10B, XPR1, XYLT1, YIF1A, YOD1, YPEL2, YRDC, YTHDC1, ZBED6, ZBTB1, ZBTB2, ZBTB20, ZBTB25, ZC3HAV1, ZC4H2, ZCCHC2, ZFAND2A, ZFC3H1, ZFP14, ZFP3, ZMAT1, ZMIZ1, ZMYM2, ZMYND8, ZNF10, ZNF155, ZNF197, ZNF2, ZNF219, ZNF292, ZNF302, ZNF304, ZNF324B, ZNF385A, ZNF419, ZNF511, ZNF516, ZNF566, ZNF587, ZNF618, ZNF639, ZNF644, ZNF684, ZNF703, ZNF726, ZNF791, ZNF81, ZNF831, ZNFX1, ZNHIT3, ZW10, ZXDB
Column: mmc2.xls-supp_S3-Unnamed_4

Genes (598): ABCB1, ABCG1, ABL1, ACRBP, ACTN1, ADGRA3, ADGRG1, ADM, AGTRAP, AHSP, ALAS2, ALDH2, ANKHD1, ANKS6, ANTKMT, AOAH, APBA2, APLP2, APOBEC3A, APOE, AQP9, AREG, ARG1, ARHGEF10L, ARHGEF40, ARHGEF7, ARID5A, ARMCX1, ARMH3, ARRDC2, ASGR1, ATF3, ATP11C, ATXN7L1, B4GALT1, BAG3, BAMBI, BANK1, BCAS2, BCL11A, BCL2L11, BCL6, BCL9L, BEX3, BST1, BTG1, BTG2, BTG3, BTK, BZW1, C11orf96, C12orf42, C17orf107, C19orf38, C19orf81, C2CD3, C5AR1, C8G, CA1, CA5B, CABYR, CAMP, CAPN5, CARNS1, CBX4, CCDC136, CCDC88C, CCDC9B, CCL16, CCL3, CCL3L3, CCL4, CCNL1, CCNT1, CCR9, CD14, CD163, CD19, CD24, CD300A, CD300E, CD302, CD36, CD44, CD68, CD69, CD83, CD93, CDC42, CDK5R1, CDKN1C, CDKN2D, CEBPA, CELA1, CEMIP2, CEP85L, CERS6, CES1, CFD, CH25H, CHD1, CHI3L2, CHST2, CITED2, CLEC1B, CLEC20A, CLEC2B, CLEC4A, CLEC7A, CLK1, CMKLR1, CNST, CNTRL, COL18A1, CPNE5, CPVL, CR2, CREBRF, CSF1R, CSF3R, CSGALNACT1, CSNK1E, CSRNP1, CTBP2, CTH, CTSG, CX3CR1, CXCL16, CXCL2, CXCL8, CXCR4, CXCR5, CYBB, CYP2F1, CYRIA, DAB2, DBNDD2, DCHS1, DDIT3, DDIT4, DEFA3, DISC1, DNAJB1, DNAJB6, DOK3, DPPA4, DSC1, DUSP1, DUSP10, DUSP2, DUSP6, DUSP8, DYNLL2, DYNLT1, ECHDC2, ECRG4, EFNA1, EGR1, EIF4G3, EIF5, ELF1, ELL2, ENC1, EPB42, EPN2, ETNK1, ETV3, EXOC7, EZR, F13A1, FAM117B, FAM209A, FAM53C, FBP1, FBXO33, FCAR, FCGR2A, FCGR2C, FCGR3A, FCN1, FCRL6, FCRLA, FEM1B, FEM1C, FGD4, FGR, FHIT, FLT1, FOLR3, FOS, FOSB, FOSL2, FPR1, FRMD4A, G0S2, GABARAPL1, GADD45A, GAPVD1, GARIN5A, GFOD1, GLT1D1, GNAS, GNAZ, GNG11, GNLY, GP1BB, GPBAR1, GPCPD1, GPR183, GPRASP1, GSAP, GSTM2, GUCA2B, GZMH, H3-3B, HAS1, HBA2, HBB, HBD, HBG1, HBM, HBQ1, HCAR3, HECA, HERPUD2, HES4, HIF1A, HLA-A, HMOX1, HNRNPA1, HNRNPDL, HOMER3, HP, HPR, HSPA6, HSPB1, ID1, IDS, IFI44L, IFIT1B, IFITM10, IFRD1, IGF2, IGFBP7, IGLL1, IGLL5, IGSF22, IKZF2, IKZF5, IL1B, IL6ST, IL7R, ING2, IQCN, IRAK3, IRF5, IRF8, IRS2, ISCA1, ITGA7, ITGB1BP2, ITPKB, ITPRIP, JDP2, JMJD6, JMY, JOSD1, JUN, JUNB, JUND, KBTBD11, KCNJ18, KDM4C, KDM6B, KDM7A, KIR2DS2, KLF10, KLF4, KLF6, KLF9, KLHL6, KLRC1, KLRF1, KMT2E, KRT2, KRT72, KRT73, LAIR2, LAT2, LGR6, LILRA3, LILRA6, LILRB1, LILRB2, LILRB3, LLGL2, LMF1, LMNB1, LMO2, LRRC24, LRRC25, LRRC70, LSMEM1, LTF, LUZP1, LY86, LY9, LYN, LYPD3, MAFB, MAFF, MAML2, MAP3K8, MAPK1IP1L, MAX, MCAM, MCEMP1, MDK, MED26, MEF2C, MEF2D, METRN, METRNL, MEX3B, MGAT4A, MGP, MGST1, MIDN, MNDA, MOAP1, MPEG1, MPO, MPRIP, MRPL19, MS4A1, MS4A7, MTMR10, MTSS2, MTURN, MXD1, MXI1, MYLIP, MYO15B, NAMPT, NBEA, NCF1, NCF2, NDEL1, NDFIP1, NEIL1, NFAM1, NFE2, NFIL3, NFKBIA, NFKBIE, NFKBIZ, NLRP3, NME8, NMUR1, NPAS2, NR1D1, NR4A2, NR4A3, NRGN, NSMCE3, NUAK2, NUTM2G, NXT1, OBSCN, ODF2, OLFM4, OLIG1, OSER1, OTUD1, OTULIN, OXNAD1, OXR1, P2RX5, PAFAH1B2, PASK, PCSK5, PDE4D, PELI1, PER1, PF4, PGLYRP1, PGRMC2, PHACTR1, PHF1, PHF13, PHLDA2, PIAS2, PIGA, PIK3IP1, PIM3, PLAUR, PLBD1, PLCXD2, PLEK, PLEKHM1, PLIN2, PLK2, PLXDC1, PLXDC2, PLXNA1, PMAIP1, PNRC1, PPBP, PPP1R15A, PPP1R15B, PPP1R2, PRAM1, PRDM1, PRL, PRNP, PRR7, PRSS57, PTP4A1, PTX3, PYGL, PYGM, RAD23B, RAPGEF6, RASA2, RBBP6, RBM38, RBM39, RBP7, REM2, RGCC, RGS1, RGS18, RGS2, RHOB, RHOH, RHPN1, RIMKLB, RIPK2, RIPK4, RMND5A, RNASE6, RND1, RNF103, RNF11, RNF122, RNF125, RNF130, RNF138, RNF139, RNF43, RPL28, RPS27, RSRP1, RUNX1, RXRA, S100A12, S100A8, S100A9, S1PR5, SARDH, SAT1, SBDS, SCAI, SCML1, SCML4, SCRN1, SDE2, SECTM1, SELENBP1, SELENON, SELL, SEMA4D, SERPINA1, SERTAD1, SETBP1, SETD7, SF1, SFPQ, SGK1, SH2B2, SH2D1B, SIK1, SKI, SLC15A3, SLC1A7, SLC25A37, SLC2A14, SLC2A3, SLC4A1, SLC6A13, SLC71A1, SLC7A7, SMAD7, SMAP2, SMARCD3, SMIM3, SMIM5, SNAI1, SNED1, SNN, SNTG2, SNX29, SOCS3, SON, SOX4, SPI1, SPIB, SPINK2, SPON2, SPRY1, SPTBN1, SRGN, SSH2, STX1A, SULF2, SYAP1, SYF2, SYK, TAGAP, TANC2, TBC1D9, TCAP, TCF4, TCL1A, TCP11L2, TENT5C, TET2, TGFBI, TGFBR2, THBD, THBS1, THRA, TIPARP, TLE2, TLE4, TMEM272, TMEM88, TNFAIP3, TNFRSF10C, TNFRSF13C, TOB1, TOX2, TPM2, TPP2, TRA2B, TRAF4, TREM1, TRERF1, TRIB1, TRIB2, TRIM58, TRO, TRPM2, TSC22D3, TSPYL2, TTC28, TUBA4A, TUBB2A, TYROBP, UBE2D3, ULK2, USP3, USP31, USP47, VAMP2, VAV3, VCAN, VPREB3, VPS37B, VSIG4, VSTM1, WDFY4, WDR26, WDR86, WHAMM, WHRN, WIPF1, WTAP, YPEL5, ZBED3, ZBTB10, ZBTB21, ZBTB24, ZC3H12A, ZDHHC11, ZEB2, ZFAND5, ZFP36, ZFP36L1, ZFP36L2, ZMYM5, ZNF165, ZNF331, ZNF394, ZNF503, ZNF584, ZNF628, ZNF711
Column: mmc2.xls-supp_S3-Unnamed_6

Paper: PMC7115140
